Paper: PMC12390769 (part 2 of 23)
Gene lists read by software from the paper's tables and supplementary files (Rummagene). Names were converted to human gene symbols, whatever the organism studied; row order is not kept.

Column: CTM2-15-e70449-s002.xlsx-Table_S16-Unnamed_7
Genes (330): ACAN, PPT1, HNRNPUL2, TKFC, PRPF8, GNG2, HNRNPK, TXN, SNRNP200, ERLEC1, EPN1, UBA5, PPP1R1B, RUVBL1, SAMHD1, ATP1B1, NDUFC2, PSMB2, APP, TMOD2, MTAP, HDGF, CD81, HYOU1, SLC22A23, ME1, SORBS1, WASHC5, UQCRC2, BAIAP2, AIFM3, XPO7, TTLL12, STXBP5, HUWE1, PTK2, UBA6, MECP2, ACTL6B, CALB2, DLST, PPP1R2, MAGI1, SRSF10, FABP3, XRCC6, NCAM1, PTBP1, ILF2, ARFIP1, CAMKK2, CRAT, GNB2, IPO7, ALDOC, SYNJ1, MCCC2, PRXL2B, DDX39B, DBI, PSD3, TARS3, LAMTOR1, ACO2, PRELP, CLTA, TNPO3, MARCKSL1, IAH1, TCEAL5, LSAMP, USP14, EEF1B2, PHB2, SUCLG1, MAP2K1, TMT1A, PSME1, LCP1, PCP4, RPN1, ATP5PF, OSBPL1A, ATP5F1A, CA1, HSPE1, EFTUD2, MYO18A, CHDH, HNRNPU, OSTF1, CDH10, NIPSNAP1, DDX1, GPX4, BRINP2, GDA, H1-2, RHOA, NSF, AP2M1, FARSA, PLPP3, SLC25A1, RAB3GAP1, SNAP91, SYT2, GSK3A, CD99L2, EXOC8, GUK1, ALDH5A1, PRKDC, PYURF, RPS9, HSPA13, MAP1S, PSMA2, DBN1, CDH2, OTUB1, PSPC1, CADPS, SLC25A5, NIPSNAP3B, CAT, HDHD2, CMC1, PTMA, SRSF2, IST1, PBLD, PTMS, ACAA1, DDX17, HNRNPF, APOL2, MPP2, MRPL4, PFAS, PSMC5, COA6, WASF2, CRBN, ATP5MJ, ATP5F1C, HEBP1, COASY, FBXO2, QKI, GAPDH, CRK, CTPS2, AIP, FGG, MECR, COX7A2, GRPEL1, HP1BP3, NAXE, TIAL1, TPI1, SOD3, WDR7, TPR, PAFAH1B1, PSMD4, TAGLN2, LDHA, MAP2, RAB3C, MAPRE3, GCLC, PMM1, ECH1, ARHGAP44, SLC25A27, SYNRG, GAA, NAP1L1, RPL3, DSTN, ISOC1, MACF1, IPO9, DHX9, LMNB2, TMPO, NDRG1, PANK4, TBCA, AHSG, STRIP1, PFKM, ATP1B2, RPLP0, PSMB4, ATP6V1A, SLC44A1, DNM1L, ELMO1, ARFGEF3, CHCHD6, DDAH1, HAPLN1, KLC4, IDH3A, CBX5, SRSF1, PPP3CB, RAP2B, TLN1, NDUFS6, UBQLN1, SEL1L, NDUFA6, H4C2, CSDE1, CCAR2, CCDC88A, SLC25A13, PPM1A, PSME2, LRBA, PPP3CC, NMT1, ALDH1A1, AHNAK, NAP1L4, STRN3, HBA2, TPD52L2, INA, HNRNPM, MAPK3, UBE2L3, IDH3G, COPS2, PDPK1, MATR3, CLIC4, CRELD1, COMMD3, GUCY1A2, THY1, ATP8B3, NFS1, KARS1, HBB, ACTR2, ATP6V1G2, NDUFAF7, CLASP2, VPS35, GNA11, XRCC5, MAP4, KIF1A, PDHX, NAPG, HRAS, ATL1, CALU, RIMS3, APBA1, GK, SLC1A3, HIBCH, LYRM4, RCN2, LMNA, ACTN2, NAPB, TSLIG3B, NME1, SOD2, TXNDC17, EMD, ATP6V1B2, ME3, EIF3E, COPS6, NDUFV1, MICAL3, ARL1, NOP58, SLC25A6, NPM1, ASNS, NONO, AGFG1, SPG7, TAGLN3, SUCLA2, ATP5F1D, PRKCG, ACAT1, H2AC6, SNX5, TUFM, DDX6, CYB5R1, OLA1, U2AF2, PSMB5, STRAP, MACROH2A1, CP, SNRNP70, CCDC6, ALDOA, SEPTIN3, S100A9, SDHA, GATM, SVIP, IARS1, SYT11, TOMM40, ERLIN2, SNCA, VPS50, ARL8B, SNRPD2, HSPA1B, MPST, TCP1, S100A11, DPP6, HNRNPD

Column: CTM2-15-e70449-s002.xlsx-Table_S16-Unnamed_14
Genes (422): L1CAM, SIRPA, P2RX7, MDH2, VAT1L, OXCT1, PXK, MARCKSL1, GUCY1A2, EFTUD2, RAB33A, SNCG, SNRPB, SPP1, FARSB, NEFL, PPP1R9B, APMAP, RAB3A, ERLIN2, MAG, LLGL1, AMPH, QKI, BABAM2, AP1S1, NRXN2, LAMB2, S100A9, AK4, SYNGAP1, PC, PSD3, DNAJB11, HNRNPL, GDI2, STXBP5, EIF4A2, IGSF21, HNRNPK, CADPS, PTPRS, KIAA0513, LMNB2, SAMHD1, AK5, AHNAK, RPS9, MAP1B, H2BC7, ATP6V1B2, PPOX, CPPED1, PIP4K2C, KYAT3, OLFM3, NAPB, DDHD2, DDX3X, TMSB10, SUCLG2, COA6, PLS3, CAPN2, LMNA, VPS26B, TOMM22, ENOPH1, HYOU1, NT5DC3, TJP2, RGS7, ICAM5, BSN, CMAS, TMX3, VAMP2, CD9, PLEC, GLRX, TXN, GSN, ANP32A, HEBP1, EFHD1, CA2, RAP1GAP, HSD17B4, MOG, VGF, SEMA4D, ATP6V1A, SYN1, RCAN2, ANXA1, NUMBL, NPM1, PFN1, TCEAL5, TMLHE, SF3B3, PRDX6, DDX1, SRSF2, PHF24, NECAB2, DBN1, SEPTIN8, NCAM1, TMEM126A, LMNB1, CASKIN1, SYNPO, IDI1, SSB, ACTR3B, HDGF, ANXA5, CLDN11, HSPA2, CEP170B, XRCC5, OXR1, PDK2, ACTN4, PRPF8, NDUFC2, HMOX2, PYGB, EZR, SRSF3, PVALB, DDX6, IQGAP1, RPL10A, PANK4, HSPA1B, CCDC6, NAPG, MAP2K1, NCAN, FBXL16, UQCR10, CNTN2, DYNC1I2, TALDO1, SCG3, ECHS1, DPP10, ATP6V1E1, FN1, INPP4A, NPTXR, NSF, ALDH1A1, HNRNPC, CRYM, FUS, CORO1C, APOO, PCLO, SYNJ1, OGDHL, LSAMP, MAP6D1, BSDC1, DHX9, PYGM, PIP4K2B, ST13, HMGB1, DHX15, GRIA4, MICAL3, ELMO1, FLNA, FERMT2, MTMR12, ERMN, PTGES3, CPNE5, HNRNPD, TTC19, PPM1A, HINT1, COTL1, ANXA2, VPS45, GGT7, PTPRN, HNRNPR, DDB1, HSPA12A, GAB1, SRSF1, PSME1, FTO, WASF1, MYLK, PFAS, RPS13, FARSA, XRCC6, ILF2, ACTN2, LANCL1, PDF, PDE2A, PIP5K1C, COPE, APEX1, CLIC4, ULK3, CNKSR2, SYT7, SLC17A7, ARHGAP35, TSLIG3B, JPT1, CDH13, RAP1GDS1, PLXNA1, TCEAL6, NLGN3, RBMX, WASL, PSMD3, WDR7, PLXNB2, MPP2, GCLC, ASAH1, TPR, ATCAY, DPP6, PDK3, BASP1, HNRNPH1, DAAM2, FKBP3, PAK3, CSNK2B, DPP7, MINK1, CNP, PALM, SEPTIN4, MECP2, SERPINE2, H4C2, PIP4K2A, DDX17, TMED9, CHL1, RAB3C, PLEKHB1, GAA, RAB3GAP1, DDX39B, PRKAR1A, GDA, MECR, LDHA, TKFC, LINGO1, HNRNPU, WDR13, DDX46, NECTIN1, KHDRBS1, TLN1, PADI2, DMXL2, INA, ATP6V0D1, DMTN, CAT, ME1, GDE1, NRCAM, DDAH1, SFPQ, CSDE1, OLA1, HNRNPA2B1, CD99L2, EPB41L2, TAF15, NUMA1, CPE, NUDT21, ME3, TPP1, GNAO1, BAIAP2, CBR1, FASTKD2, ACO2, NUCLEOLIN, ACSS2, CARMIL2, ATP6V1H, CCK, NCOA7, SH3GL3, PCSK1N, TMT1A, CPLX2, SYN2, NDUFA7, CC2D1A, MATR3, SH3GLB2, ASPA, H2AZ2, LGI3, TST, RPS7, MRPL45, GLTP, AQP4, YWHAQ, RIMS3, RTCA, PSIP1, AP3B2, PSAT1, UBE2Q1, GNG2, PRKCG, SPR, TPM1, NDRG3, FAM81A, EIF4A1, CORO1A, PFKP, HID1, MYH9, IRS2, DLG2, MAP2, SCAMP1, MAPK3, BCAS1, PHGDH, DNM2, MYEF2, KRT9, PCMT1, IRGQ, EIF3B, FABP3, MBLAC2, HNRNPUL2, SYT1, PITHD1, MACROH2A1, IQSEC1, TAGLN2, HNRNPM, CRYAB, PHYHD1, SERPINF1, HNRNPF, NRN1, PLXNA4, SNRNP200, CYFIP1, RAPH1, MAPT, CNR1, PAK1, EEF1A1, API5, SEPTIN3, CHCHD6, SFXN3, GDAP1, GSTM1, PHB1, CRACDL, PACSIN1, FABP7, IPO7, HNRNPA1, PGK1, TBC1D24, UCHL1, PPT1, NFS1, RUVBL1, ANXA6, TSPAN15, PRKDC, ATP5PB, IDH3A, RTN1, HABP4, TPRG1L, PPA1, DBNL, ATP5MK, GSTO1, PITPNA, H1-0, NEFM, PACS1, TNPO3, STX7, CRIP2, ADAM10, PSME2, H1-4, CYB5R1, CHCHD3, HP1BP3, LY6H, VAPB, ILF3, EIF1, H3-3A

Column: CTM2-15-e70449-s002.xlsx-Table_S16-Unnamed_21
Genes (475): GOT2, DBN1, MOG, ANXA1, ACTN2, SYNJ1, TSPAN15, LMNB2, RAB11FIP5, ARCN1, NEFL, RCN2, PGM1, NPM1, IPO7, TPP1, CCDC6, AK4, ME3, CNR1, SEPTIN5, WDR13, EFEMP1, GPRIN1, LMNA, DBNL, AKR1C2, SYNGAP1, KNG1, GNA13, HCFC1, CNDP2, PSMA2, KCNA2, TLN1, AP3S2, COA6, HNRNPU, CLDN11, RAB3C, DDX3X, PSIP1, DNM2, DNAJA3, SNRPD3, ARL8B, XRCC6, APEX1, CHDH, CNP, NUBP2, HDGF, TNC, KIFBP, NAPEPLD, H2BC7, PDK2, MAPRE3, HNRNPUL2, ANXA5, NSF, LCP1, PSMB4, HNRNPR, IARS1, WDR7, NDUFAF2, VGF, FXYD6, UCHL1, GSTO1, APP, L1CAM, OTUD7B, ANKS1B, ATP6V1B2, RAD23B, ALDH1A1, IRS2, CCNF, C8orf82, CPLX2, CHCHD6, BCKDK, CD9, PFAS, SLC60A1, CASKIN1, CP, CPPED1, LIPE, MSN, VCL, COPA, PLD3, PCSK1N, BASP1, SPP1, RNH1, TMPO, TJP2, MAP2K1, DCLK2, NRCAM, UFL1, ANXA2, H1-2, MECP2, PPFIA1, TALDO1, PMP2, RPS12, PLIN3, SNX17, XRCC5, STX7, GLTP, UBA6, GRIA4, MCCC2, ITM2C, LYRM7, NDUFC2, PRKAR1A, RAP2B, TNR, MECR, DLG2, IDH3A, AQP4, MARCKSL1, NRXN2, SYN2, ACAA1, UQCRC2, LGI3, IQGAP1, SNCA, PIP4K2A, H2AZ2, DOCK4, DNPEP, CDH10, NEFM, CTBP1, OGA, SUCLA2, PTMA, RDX, ARHGEF2, URM1, PLCB1, VPS26B, ACO2, LRRC7, JPT1, H4C2, BAIAP2, TAGLN3, DPP10, PLPP3, ASPA, PRKCG, MAGOH, ARHGEF9, CACNA1E, ATP5F1A, AUH, HINT1, PCBP1, CYB5R1, TUFM, GJB6, MAP6D1, BGN, COX20, ITPA, PAK1, ME1, PLS3, RAE1, FERMT2, TMLHE, FN3K, NDUFA12, PCP4, CLIC4, AARS1, ERMN, MINK1, CRIP2, NME1, SHMT2, MYO18A, ACTN1, HSPA1B, PSD3, RAB3GAP1, MPST, CRMP1, PSMB5, CNTN2, PHB2, NAPG, PHGDH, ICAM5, CHL1, CCK, DST, FBXL16, FSD1L, HNRNPD, COPE, FARSB, STXBP5, DNM1L, GNG2, PACSIN1, SH3GLB2, CAP2, PRPF8, NUMBL, LY6H, EEA1, PPM1A, SRSF2, SYT1, SDHA, EPB41L2, NAXE, ENDOD1, DBI, LSAMP, MT-CYB, SUPT16H, DGKZ, AMPH, FLNB, PYGM, MAP2, GUK1, RAB3A, CAPN2, HYOU1, FLNA, PDE1B, HAPLN2, SEPTIN3, DDX39B, ACOX1, BSG, MTHFD1L, H1-4, CEP170B, ARFGAP1, SHTN1, FARSA, YWHAH, SH3GL3, MYADM, CNN3, CNTNAP1, RAB21, SULT4A1, ACTA1, MBP, NAPB, NFS1, BTN3A3, ALDH5A1, APMAP, PDHX, ABCD3, TPR, MADD, PDF, HAPLN1, DDAH2, KIF3B, AP3B2, NDUFB9, PPP3CB, COX7C, PANK4, CRYL1, RPN1, SLC44A1, MYO1D, HMGB1, HNRNPC, NECAB2, TOMM40, RTN4IP1, OXCT1, APOD, CRACDL, CYB5R2, TAGLN2, PHYHIPL, TSLIG3B, PIP4K2B, FBLN1, HNRNPM, MAPK3, SH3GL2, ILF2, BIN1, C1orf198, EFTUD2, GDA, CBR1, IQSEC2, MPP2, HSD17B12, SEPTIN11, KARS1, HSD17B4, MAP6, CORO1C, APIP, GCLC, LYRM4, PIP5K1C, ECHS1, ATP6V1A, CKMT1B, CLASP2, MVD, NDUFV1, TMEM263, TBC1D24, QKI, DAAM2, KRT9, HBB, MVP, SEPTIN4, GNA11, ITPKA, ENPP6, NECAP1, SYN3, LANCL1, RAB35, MATR3, SGIP1, INA, NDRG1, ADGRL1, RAPH1, PSME2, VAPB, DDX6, PRXL2B, BANF1, ELMO1, SYT7, CDIP1, CSRP1, UBA1, MICAL3, ATG3, OPALIN, NT5C2, TMT1A, NDUFA8, MACROH2A1, SIRPA, SLC25A13, SYN1, PLEKHB1, INPP4A, GSKIP, PITHD1, ITPR1, IDH3G, PHF24, CALU, SLC27A1, PDE2A, CARNS1, SNX6, TPRG1L, ADAM10, PTPN11, SIRT2, ISCU, KYAT3, BCAS1, ANK2, COMT, H1-0, HNRNPK, PSME1, FABP3, HSPA2, APOL2, BKGD, ANXA6, DLG4, PRKDC, HEBP1, DLGAP1, SYNPO, RPS6, RPL31, PPP1R9B, NDUFB7, ERLEC1, NUMA1, NDUFA7, NT5DC3, PMVK, DHX9, NPTXR, PLXNA1, ANKMY2, OXR1, LAMP2, CRAT, EHD3, GNB2, CAT, PPP1R7, PPP1R9A, CRYAB, PPP1CA, PLXNA4, GNAO1, SNCG, DPP6, EFHD1, PADI2, FMNL2, FNTB, C2CD4C, LAMTOR1, PAK5, AP2B1, PKIA, ARHGAP35, MAP4, IGSF21, TAGLN, HDHD2, GAA, TTLL12, ERLIN2, DYNC1I2, PSMD4, VPS29, SORBS1, MAG, TMX3, NEFH, FN1, LLGL1, SCG3, KHSRP, CD99L2, DLST, CLTA, TRIM32, CADM4, PPT1, CA2, SNTA1, EIF3E, HP1BP3, DDAH1, RUVBL1, PALM, CADPS, LIMCH1, GGT7

Column: CTM2-15-e70449-s002.xlsx-Table_S16-Unnamed_28
Genes (204): MRAS, STRN3, HSD17B4, NUDT21, SEPTIN11, HACL2, HSPA12A, NSF, IGSF8, ADSL, HSPBP1, TAGLN, COPA, MECP2, SLC7A5, PHYHD1, ERP29, TAGLN3, GLIPR2, CCDC127, FKBP2, HNRNPU, PGLS, PSMD14, TSLIG3B, CAD, DLG2, SOD2, TMX3, PYGM, RELA, SLC8A1, PLCD1, WARS1, RFTN2, ITPKA, PAIP1, HID1, CHRM1, HMGB1, DHX9, TACO1, SSB, HP1BP3, KRAS, MAP4, TFAM, TRAPPC8, TBC1D13, IARS2, H2BC7, RRAS, CBR1, MAP2, CHCHD6, LANCL1, CADM4, ACTN2, SLC60A1, PPP2R5A, FIS1, OGDHL, PLCB1, PTBP1, LY6H, CDH13, VCAN, H1-0, SLC25A12, SRSF7, RTN4IP1, HSPA1B, RBP1, MATR3, HSPA2, DDX17, BRSK1, MAOA, PEPD, PPP1R9B, HSPA9, RAB11FIP5, PHGDH, HMGA1, MACROH2A1, EFEMP1, KYAT3, MACROH2A2, HEPACAM, LAMP5, HNRNPH1, PRDX6, EHD3, YWHAH, PSAT1, FAF2, SHMT2, EPHA4, GHITM, DST, SNTA1, PDK3, TPPP3, ITIH1, MAP1B, CAMK1D, FARSA, MPV17, APPL1, H1-4, PRKCG, TNC, TALDO1, CNR1, MPP2, PREPL, XRCC5, ABHD14B, SEMA4D, INA, NCOA7, ILF2, AZGP1, GALE, APIP, SEPTIN3, HNRNPM, HNRNPA1, SLC44A1, MAG, PSIP1, COQ6, GFAP, ILF3, NLGN3, ARPC2, CA2, NRXN2, NAPEPLD, PDIA3, EIF3B, GPD1L, ADAM10, ST13, RGS7, PARP1, LMNB2, HNRNPUL2, SVIP, PDHA1, GMPR2, CRYL1, ACADVL, FBXL20, H2AZ2, C1orf198, NDUFAF2, NCAM2, CPPED1, TJP2, CLIC1, CAPZA2, PSPC1, BAIAP2, PRKDC, NEMF, NDUFS4, VAPB, CLCN6, HNRNPD, SERPINF1, RALB, DPP6, SNCG, NDUFB7, BCL2L13, MAT2B, LIN7C, NFASC, NDUFA8, HNRNPR, ECHS1, ALDH7A1, ALDH18A1, EPHB6, RBMX, CALU, ETFA, XRCC6, ACO2, ACBD3, KHSRP, PADI2, PLPP3, TPI1, NDUFB10, PPP3CC, MYEF2, GDE1, CADPS, MYH10, SYNJ1, UBA1, NAPG

Column: CTM2-15-e70449-s002.xlsx-Table_S16-Unnamed_35
Genes (245): CKB, GPC1, PGK1, LRBA, TF, ANXA6, DPP6, C2CD4C, LSM7, ATP6V0D1, ESYT1, SLC1A4, ENO1, GGA3, CALB1, GAPDH, DCTN3, LINGO1, RPS8, SPACA1, ATL1, RPL37A, PLP1, CCT6A, PTK2B, TOM1L2, LDHB, TBCD, GATM, CHGA, RAB8A, USP14, CAPG, MTCH2, ATP5F1C, PAFAH1B1, CFL2, TNPO3, SEL1L, PRRT2, WDR47, ACAN, DLGAP1, CHGB, PHAF1, STX1A, TMEM65, HAPLN1, PMP2, ENO2, SEC31A, LGI3, MRPS18B, LAMTOR1, ILKAP, ENPP6, CYFIP2, DDX6, PYGL, ALDH1L1, TPI1, SLC25A5, NRXN3, TINAGL1, GGA1, ACAT1, IDH3A, LAMC1, EEF1B2, GPRIN1, SBDS, SYN2, QDPR, CRYM, DKC1, MAG, SCAI, UQCRC2, MT-ND4, PSMC1, KCTD16, ARL8A, NCALD, NDUFAF7, H4C2, TBCA, PRR36, GK, CPE, CTNNA2, TBC1D24, PACSIN1, NMT1, MAP1S, ANXA2, CRIP2, MADD, FLOT2, HAPLN2, FTL, SCN2A, NTM, SORBS2, CHL1, DNM2, TCP1, MTCL3, MICOS10, NEFM, DPP10, SHANK3, ARFIP1, OPCML, KCNA1, DPYSL4, GPD1, INA, COPS2, CD47, PTPRN, IPO9, GAB1, EMD, CDH2, PSMD8, CSRP1, SNX4, DPYSL3, TRIM46, PADI2, SEC23A, L1CAM, ATP5F1A, NDUFV1, LRRC57, LASP1, PPP3CC, FLOT1, STK32C, NDUFS5, CCT8, NME2, UBA5, LETM1, PDF, PLXNA1, HSD17B4, ALDH9A1, ANKRD34A, HAPLN4, HSPE1, ICAM5, IDH3G, AKR1B1, ATP5F1B, AIFM3, BCAS3, CADM1, EFEMP1, APOD, RPL7A, SIRT2, SRP14, DGKE, PICALM, PPP1R11, NEFH, F8A1, GRIA2, MRPS30, NAPG, PI4KA, BASP1, ACTR3B, SLC6A1, PRKCG, CCT4, PBLD, PNPO, TLN2, ALCAM, RAB3C, LIN7C, SYNGR1, IMPA1, PGD, SOD2, ECH1, VPS26B, RBP1, AHCY, RPS29, ASTN1, AGO2, PDE2A, UQCRC1, PVALB, CAMKV, SELENOW, PPP1R1B, ANLN, RPL26, GSPT1, HSPG2, PLXNC1, TTPAL, ARHGAP1, CCT2, MAPRE1, LY6H, LAMB2, FTH1, CNTN2, SRI, CAMSAP3, RTN1, ANK2, NDUFAF6, C1QA, CS, CAMKK1, GAP43, SLC22A23, COMTD1, RPL13, PYCR3, PUDP, NEFL, LGALS3BP, SLC30A3, PTRHD1, FERMT2, CMAS, GMPS, STXBP5, NECTIN1, SH3GL3, SCG3, PLCB1, SYT2, NECAB2, FSD1, SLC22A17, MCTS1, SPG7

Column: CTM2-15-e70449-s002.xlsx-Table_S16-Unnamed_42
Genes (113): HACE1, MDH2, GLIPR2, NTM, GRK2, SHANK1, COMTD1, SLC25A4, PRKCG, NDUFS5, GHITM, BPNT1, TUBA3C, PITHD1, VWA5A, ENO2, VGF, TBC1D24, ITIH1, SNX5, INPP5K, PLXNA1, CAND2, PANX1, PHYHD1, GOLPH3, CHL1, RBMX, SCN2A, RPL13, SF3B3, GAS2L1, TUSC2, ALDH1L1, ERP44, LARS1, NAPG, RPL32, ACAN, AIFM3, SUCLA2, HSPG2, UQCRC2, DYNLL1, MAP2, LAMB2, CCDC177, LAMP1, MTCH1, FTL, HSPE1, PLPP3, RPL31, UQCRC1, ATL1, ERP29, LETM1, TTPAL, MTCH2, BNIP3L, TINAGL1, LAMC1, DPYSL3, PIP4P2, TSN, WNK1, SAMM50, ETF1, CNTNAP2, SOD2, ATP5F1A, ATP6AP1, CHCHD3, PPP2R5C, FDX2, SUPT16H, NDUFA7, CORO7, TRIM46, ISCA1, IPO5, CBL, GATM, SAA1, TNC, CCT6A, SERPINF1, SCFD1, RTN4IP1, RPS29, RASAL2, FTH1, MACROH2A2, PSMC1, MICAL3, NECTIN1, MT-ND5, TMED9, FAM120A, TUFM, TMEM65, RPS8, RPL24, AGO2, NEFH, SLC44A1, CKB, SHMT2, MTARC2, ESYT1, L1CAM, CAPN5, NUDT9

Column: CTM2-15-e70449-s002.xlsx-Table_S16-Unnamed_49
Genes (526): STX12, LIN7C, COMTD1, LAMA2, BCAS1, ACAA1, XRCC5, DYNLL2, PRKDC, NEFL, HEBP1, PRR36, EEF1A1, PGM2L1, DNM2, SCN2A, SRSF1, STX7, C11orf68, HSPA2, DDT, CD9, ACTR3B, TKFC, JPT1, CDC42, LY6H, CNTN2, FERMT2, SNRPD3, SEPTIN4, API5, CEP170B, LMNB1, CNTNAP2, SIRPA, CRIP1, COL4A1, SMARCA2, ILF3, GFOD1, WASL, ANXA1, DMXL2, HABP4, PPP3CB, ATP6V0D1, ELAVL4, PYGB, TSTD1, ATP6V1A, MT-ND4, CNTN1, PRPF19, FNTA, SSB, DYNC1I1, KCNAB2, SFXN3, NCAM2, ATP1A3, ILKAP, PALM, GPRIN1, CFL2, H4C2, TRIM32, CA2, ITPR1, CARMIL2, PMP2, ATP5PB, MAP1B, GDI2, SFPQ, LAMC1, PPFIA4, AHNAK2, ACTN2, H1-0, NECTIN1, DDX17, PLEKHB1, STXBP5, RAB14, SYNPO, CYB5R2, TNPO3, GNG2, BAIAP2, H3-3A, KHDRBS1, VGF, NUDT21, SH3GL3, TRIM28, SCCPDH, SIRT2, TALDO1, LDHA, LAMA5, SFXN1, TSN, SYT1, ERMN, DDX1, GDAP1, FABP7, SLC6A17, PADI2, NUMBL, ASAH1, SNRPD1, NECAB2, ILF2, IQGAP1, COMMD3, CRYM, SYNGR1, RBMX, MYO5A, TIMM29, ATP5MK, PDK3, RTRAF, ACSS1, SLC4A1, APOH, GIT1, MARCKSL1, CADM2, HNRNPD, PRXL2A, DGKB, TSLIG3B, EIF3B, CD44, DYNLL1, RIDA, SYN2, ARHGDIA, ACTN4, CAMSAP3, CORO1A, ANXA2, GSTO1, ETF1, TAMM41, PLXNA1, GSN, PPP1R9B, ANP32A, DUT, TUBA3C, ANXA6, DPYSL2, SH3GLB2, WASF1, PIP4K2C, UBA3, HPCA, CPNE5, FSD1, SLC8A2, NOVA1, RPL13, MBOAT7, RPS6KA5, SOD1, RAB3A, PDE2A, RABGEF1, MPP1, APOD, PURB, ALDH1L1, TPR, NEFM, SEPTIN9, NRXN3, EEF1D, CHGB, MBP, PEX5L, NDUFB8, PRCP, SLC25A11, SNU13, PDPK1, FTL, PSMC1, DDX46, ARHGAP1, GGT7, PDIA6, COL1A1, SLC25A4, OXR1, PACS1, NT5DC3, ERLIN2, RPS18, KIF5B, NRN1, ATL1, RAB3C, LAMB2, TCEAL5, STXBP3, HSPG2, PPIL3, CST3, PLEKHO2, AGO2, SRSF2, WDR7, DPM1, STXBP5L, CRYAB, PSMB1, ABR, PIP5K1C, RETREG2, PYGM, RFK, HNRNPR, GHITM, DPYSL3, ANXA5, IRGQ, SAMM50, L1CAM, HRAS, PPM1A, MACROH2A1, PPP2R5C, DDX39B, DNM1L, LAP3, FUS, HDGF, VPS4B, ENPP6, HNRNPK, FBXO7, CMPK1, VPS26B, CADPS, PIP4K2A, GPM6A, DBNL, SYT7, LGI3, OPCML, GSDME, SAMHD1, PTK2B, INA, HMOX2, DPP10, ITFG1, RAP1GDS1, IGSF21, TBC1D24, BCAS3, CMAS, MAP2, CYB5R1, CD47, NUCLEOLIN, MPP2, ATP2B4, LMNA, ACTG1, LSAMP, ACAD9, RAN, NAPG, PDF, DHX9, ASPA, CD99L2, PVALB, CACNA2D2, SCAMP1, GDA, TPM1, MYH9, CCT4, DLGAP3, SRSF7, SNX1, BASP1, COL1A2, IPO5, INPP4A, GNAO1, MECP2, HBA2, TLN1, UBA2, SNX5, ACACA, NDUFS3, CTNND2, CPNE9, SCLY, AJM1, ME3, SLC1A4, FITM2, TRIM46, NCOA7, TMEM65, FLNA, H2AZ2, PFAS, H2BC7, ALDH1A1, COTL1, BLVRB, DPP6, PSPC1, DYNC1LI1, RAB3GAP1, HNRNPM, WDR17, RMND1, FABP3, FUBP1, ATP6V1H, TMX3, WDR1, GAA, RAB35, QDPR, HNRNPU, SYNGAP1, PPP2R5E, AK5, PSD3, S100A9, ARPC5, APEX1, RAP2A, FYN, SYNJ1, SNCG, RBM4, CCDC177, PFDN4, PHYHIPL, SF3B3, AP2B1, TAGLN2, TMEM205, RPS7, DYNC1I2, ESYT1, CPNE7, ARFGEF3, CAMK2D, NIPSNAP3A, PLXNA4, DCPS, GDAP1L1, GLTP, PRKCG, ULK3, TJP1, SLC30A3, MYEF2, BTBD17, CACNA2D1, CAVIN1, HAPLN2, MVP, TMSB10, NRXN1, RPL37A, CAPZA2, RPS9, HSDL2, AP3B2, CHL1, RNASET2, RASGRF2, HBD, PPA1, TBCD, HYOU1, ME1, CYFIP2, PANK4, GUCY1A2, DLG2, EFR3B, HNRNPA0, NNT, PRDX1, TPRG1L, CADM3, CLIC4, FTH1, IDH1, HNRNPL, CARNS1, NEFH, SEPTIN2, RTCA, EIF4A2, HNRNPA3, PRPF8, CRIP2, PIP4P2, HNRNPUL2, FXYD6, CCDC92, RPS3, CSDE1, RNH1, ATP2B1, PABPC1, H1-10, MYLK, PTPRN, ATP6V1E1, SEC14L2, NSF, PAK1, PSIP1, ACAA2, PHF24, DKC1, SYN1, DGKG, CCT6A, PRAF2, SLC17A7, NPM1, CAT, RUVBL1, ACBD3, WIPF2, QKI, KYAT3, SRI, CNP, PRRT2, HNRNPA2B1, BAG5, HIBADH, GNB1, HNRNPC, EHD2, LETM1, RPLP0, ATP6V0A1, RALY, SCG3, MAG, TPBG, TLN2, HNRNPH1, AMPH, AP2A2, GPC1, SRSF3, NCEH1, CYFIP1, HP1BP3, CDH13, SUB1, SNRNP200, MYH14, VAPB, FARSB, TAX1BP1, ALDOA, PGK1, TOMM70, ICAM5, H1-4, ANLN, PGD, SEL1L, PACSIN1, STX1A, MAP2K6, PPP2R1A, XRCC6, MATR3, OCRL, MSRB2, MAPK3, PSMD8, LMNB2, RPS13, HBB, SEZ6L, SLC44A2, C2CD4C, SYNGR3, CPT1A, FBXL16, MPV17, CPE, OLA1, COXFA4, PI4KA, RPS3A, MECR, LINGO1, ATCAY, NCAM1, RTN1, PPP2R5B, NUMA1, DDX3X, GAB1, MINK1, RAP1GAP2, APMAP, SHMT2, MTCL3, UCHL1

Column: CTM2-15-e70449-s002.xlsx-Table_S16-Unnamed_56
Genes (489): MAP4, SF3B3, ARHGDIA, MSN, SCN2A, ME3, DGKZ, PSIP1, PARVA, DHTKD1, RPS12, NEFL, NECTIN1, DYNC1I1, CPE, FBXO3, PAK1, SLC1A2, SCG3, EIF3E, RPLP0, PHYHIPL, PCBP1, SH3GL3, CHL1, FARSA, ITPKA, HBB, CCT2, LAMC1, ABI2, SYNPO, PLXNA1, AP2A2, B4GAT1, PRAF2, MBP, TSR2, LGALS9, TSN, CACNA2D2, MACROD2, PDIA6, LGI3, ACTR2, LETM1, ATP6AP1, IPO7, ERLEC1, PTK2B, SIRPA, VPS35, COMMD3, CSRP1, GPD1, MECR, ALDOA, SNX17, ANXA2, SCLY, PMPCB, FXYD6, DHX9, BKGD, SFXN3, CNDP2, CA1, RBMX, PLS3, RPSA, TMT1A, TLN2, NDUFAF6, FABP3, NAMPT, SLC6A1, PDPK1, ATP5MJ, DDX1, GDAP1, BASP1, GNA11, SNRPD3, SNX6, HNRNPL, FTL, HSPA4, NDRG4, NEFM, C2CD4C, GALM, UBE2V1, XRCC5, PPP1R9B, H3-3A, WDR7, HPCA, SDHAF4, CAT, QDPR, MAPK3, GCLC, LYRM7, DDX6, ALDH1L1, PRKAR1A, CACNA2D1, ANLN, MYH9, WDR1, GART, BCAS1, CRKL, NAPG, AHSG, TRIM32, L1CAM, HNRNPA3, APOL2, CPNE5, CP, TBCD, QKI, PSMC1, EEF1D, DLG2, NRXN3, ENO2, KCNAB2, RPN1, SNCG, SLC44A1, COL1A2, ACTN2, PRKDC, ME1, VPS26B, RPL13, DGKB, DPYSL3, CPQ, MARCKSL1, SBDS, EEA1, HNRNPH1, HNRNPD, MAGOH, CAPN2, OPCML, NDRG1, PRKAR2B, FSD1, H2BC7, FUBP1, ANXA5, LGALS3BP, SCAMP4, NECAP1, HIBCH, RNH1, INA, PRRT2, FBXL16, EXOC5, DDAH2, HEBP1, CYFIP2, SH3GL2, PHF24, SEPTIN5, CHCHD6, ACTA1, LIPE, ESD, ARHGAP35, ALDH1A1, RIDA, NIPSNAP3A, SYT7, SLC9A6, ITSN1, GLTP, PSMC3, YWHAH, PACSIN1, PPP3CB, CPPED1, PCYOX1L, SAMM50, H1-0, PRKCG, CNTN2, KARS1, KHDRBS1, VCL, ZNRD2, SV2A, COMT, PLIN3, PIR, RAB3GAP1, SEZ6L, PFAS, SRSF1, GNB2, MVP, HNRNPUL2, NTM, PPP1R2, SRP14, CYB5R2, PIP4K2C, SH3GLB2, THY1, TMEM65, TARS3, DNAJC6, EIF1AX, COX20, HAPLN2, ABCB8, LLGL1, HNRNPC, NUMA1, LANCL1, TOMM40, OXR1, PHACTR1, HYOU1, LRRC7, LMNA, AJM1, PSMB5, CCT4, CTBP1, MPP2, ARMC1, PPM1A, PTPRN, SYN1, DDX39B, PLEKHB1, CSNK2A2, HBA2, ANXA6, CTNNA2, TRIM46, ATP2A2, ARHGAP1, LIMCH1, MYH11, PPP2R1A, GRIA2, ACTR1B, UBE3C, IGSF21, BCKDK, PIP5K1C, ATP6V0A1, PANK4, NEFH, TSLIG3B, PPT1, FTH1, TJP1, SNRNP200, MAP2, MPP1, ESYT1, MAPRE3, ATP2B1, GDA, GAA, RASGRF2, SNX5, LAMB2, HSPA2, APOD, EPB41L1, PPM1F, MYL6B, SYNGR3, COL4A1, FMNL2, XRCC6, DLG4, DDOST, CRIP2, BAIAP2, HP1BP3, ACTR3B, NT5DC3, DPP6, KCNA2, SYT1, CD9, NUMBL, SYNJ1, STXBP5, OSBPL1A, ACAA1, ARL1, PYCR3, ANK2, RPS3, DDX3X, TGM2, INPP5K, DDAH1, APEX1, JPT1, DOCK2, GPC1, LMNB2, PRKCD, RANBP9, PHYHD1, MOG, MATR3, NDUFA13, RPS8, DPP10, CAMK2A, SLC17A7, TPR, NAPEPLD, SYNGAP1, MECP2, FKBP1A, DNM2, SEPTIN11, H1-4, LIN7C, MADD, CADPS, SYN2, RAB3A, NRXN1, CADM3, MT-CYB, CNP, ATP2B4, SELENOW, NECAB2, FLNA, PMP2, STXBP3, ATP6V1B2, CEP170B, GNAO1, PLD3, SCO1, APBA1, ERLIN2, KIF5B, LSAMP, ICA1, RUVBL1, PHGDH, SYNRG, RAB6B, MTHFD1, WASHC5, ENPP6, SHANK2, GHITM, HSPA1B, DNM1L, IQSEC2, GPRIN1, COPS4, BSG, DLST, CIT, LCP1, COX7A2, CBR1, DHX36, DYNC1I2, TBC1D13, FLNB, TLN1, PSD3, HNRNPK, TKFC, SLC8A2, RPS18, ITGB1, HDGF, SHTN1, PIP4K2A, ERMN, MAG, MACROH2A1, CRYAB, RAB35, ATP6V1C1, ERAP1, DBN1, FARSB, ACTN1, FUS, FERMT2, CYB5R1, RAPH1, CCK, ITIH1, APMAP, ATL1, CARNS1, CD99L2, BIN1, ITPR1, HRAS, PSPC1, SLC4A1, TAGLN2, COL1A1, PADI2, ATP6V1H, NUCLEOLIN, RAB3C, TOP2B, GGT7, GUK1, PGK1, EFEMP1, CA2, SRSF2, PRRT3, NPM1, TBC1D24, LPCAT1, SLC1A4, ABCA2, PTMA, PDE2A, ATP6V1A, SHANK3, COMTD1, ANXA1, HNRNPU, SLC25A11, DDX17, ADGRL1, RHOG, SLC30A3, AARS1, SEC14L2, RTN1, H2AC6, HSPG2, SLC25A13, RAB11FIP5, RAB14, PLCB1, GUCY1A2, NSF, DNAJA3, MYL12B, TPBG, IQGAP1, ARCN1, ACAN, KYAT3, H4C2, SEPTIN4, ICAM5, GABBR2, RABGEF1, SEC63, SUB1, CLIC4, CAMK2D, CEP170, SNX32, LY6H, ATP1B2, RAP2A, MRPS30, ILF2, SIRT2, BANF1, AKAP5, AP2M1, GNG2, CPT1A, HNRNPM, L3HYPDH

Column: CTM2-15-e70449-s002.xlsx-Table_S16-Unnamed_63
Genes (167): PRPS2, EXOC1, SAR1A, RPS6KA5, HNRNPH1, MRPL19, DPP6, SYNJ1, TTPAL, HNRNPDL, COMMD2, FABP3, QDPR, RAB6B, WASL, CTNND1, SCG3, PCNP, SCLY, PUDP, TUSC2, WDR47, RBMX, PRXL2A, ATP6V1C1, DDAH1, PSMD7, CPM, UFC1, NEGR1, RPL32, LAMB2, XRCC6, ALDH1L1, DGKG, LGALS3BP, PCBP1, PPP1R14C, UBA5, RPA3, PSMA2, ARAP1, CCAR1, PPP3CB, SYN2, MRPL38, FH, RABGEF1, PIGT, OPLAH, CAMSAP1, RAB3C, HNRNPA3, HLA-A, MARCKSL1, HYCC2, HNRNPA1, KCND3, ACTN4, ZSCAN18, BTF3, VPS39, SLC4A1, GABBR1, FSCN1, RIPOR1, ALDH1A1, WNK1, GNA11, SLC22A23, SWAP70, CBL, DHX9, CYB5R2, CCDC177, COMMD3, APEX1, NRXN3, SYNGR1, NUDT9, PIP4K2C, FLNC, SLC22A17, PPM1B, PDPK1, RPS3, KLHL22, SEC14L2, BSG, LGALS1, FHIT, NT5C1A, DGKE, COMT, TST, RIDA, MAPK3, RBM4, XRCC5, AGPS, ILKAP, PPP2R5C, QPRT, HDGF, RBBP9, KARS1, SIPA1L1, STRAP, CD99L2, HP1BP3, CPE, INA, COXFA4, CCDC136, NUDCD3, GATM, ACTR1B, HNRNPL, ATP6V1H, SNX18, PSMC1, HTT, PRKCG, ARF3, CPSF6, ABAT, CHL1, AP2A2, MAP2K6, NT5DC3, SLC2A1, ARPC5, ATP2B1, TTC9B, RPL13A, SAA1, EEA1, MECR, ALDOC, TNIK, PHYHIPL, NUCKS1, NUMA1, WARS2, STXBP5, LRFN1, LAMP1, STAT1, PPFIA4, MRPS30, PNMA8B, ATP5MK, USP32, TRIM46, PDE6D, ATP6V0A1, FABP7, PLPBP, ASL, RABL6, SNCA, COL1A1, DNM2, COX5A, FNTA, CAMK1, SLC29A1

Column: CTM2-15-e70449-s002.xlsx-Table_S16-Unnamed_70
Genes (274): PHF24, PDK3, SEL1L, CYB5R3, SVIP, CAMKK1, PRKCA, TMEM43, DHRS7B, SLC1A4, SLC8A2, CRKL, SMARCA2, SSB, MT-ND4, GPD2, HNRNPD, HNRNPA1, NTM, NEFL, PRDX6, INA, NUCLEOLIN, SYNGR1, STXBP5, GCLM, DDAH2, SEPTIN11, SF3B3, CAPS, AIFM3, GRB2, H3-7, PDE2A, VPS26B, PYCR3, ACTN2, ARCN1, PYGM, DPP10, CKB, HNRNPH1, ARL6IP5, XRCC6, ATP6V0D2, SORBS3, HMOX2, PSMC1, PI4KA, L1CAM, IGSF21, ACTN1, RPS7, NT5DC3, AFG3L2, USP9X, CA2, KYAT3, DDX17, KRAS, GATM, LMNB1, PDPK1, PUDP, PSIP1, CARNS1, SLC22A17, CRIP2, MYEF2, PTK2B, TTPAL, IMPA1, GRIA2, TJP2, SUPT16H, SCN2A, EEF1D, TAGLN2, PREPL, EPHB6, PSMD4, TBC1D24, UBA5, ENO2, ARPC5, PPP1R9B, ILKAP, PLXNA1, RNH1, PGLS, GPC1, PARK7, SFXN1, EIF3B, RPS8, PNPO, COPA, SYNJ1, CCDC177, NUDT21, NDUFB1, CRYAB, SNRPD1, GPHN, ACAN, FLOT2, TKT, ATL1, SCFD1, FIBP, CD99, XPO4, TMEM109, PARP1, TALDO1, HNRNPDL, COL1A1, RABL6, BASP1, CADM3, PGM2L1, ATP6V0A1, ANXA2, CD99L2, APOD, GPM6A, SNRPD3, CNTNAP2, LSAMP, MIA3, SDHB, PHKA1, SPRYD4, SRSF1, GRIA3, GRHPR, VCAN, SNCG, PRKCG, TMEM65, SEC23IP, ATP2B3, SLC12A2, DDT, SELENOW, SNX6, ATP2B4, PIP5K1C, NLGN2, VPS4A, SRSF7, ALDH7A1, TSR2, CYFIP2, DHX9, LAMB2, GNAZ, RALY, FSD1, SCYL1, TRPM1, EFEMP1, THY1, SLC25A11, RAB6B, TRIM28, ATP2B1, HAPLN2, PMP2, BCL2L13, SYT7, ALDH1B1, PPP1R11, TPI1, HNRNPA3, CADPS, HSPA8, PPM1F, PRDX1, AVL9, YWHAH, DAGLB, RBMX, TBC1D13, HSPE1, CDH13, LETM1, ACOT7, SAR1A, CBR1, SBDS, ESYT1, MANF, FLOT1, PLCB1, ELAVL4, CLIC1, PPM1B, CD47, MAP1B, DCPS, CLIC4, BCAS1, MAG, TIMM29, GAP43, ABHD14B, NCAM2, NEFH, CACNA2D2, HSPA2, LRRC57, FBXO7, LMNB2, PA2G4, TINAGL1, MTCH1, CPNE9, ALDH1L1, NAPEPLD, SLC7A5, BTF3, WARS2, LIN7C, FAM107B, OPCML, TMCO1, HLA-A, RBP1, CIRBP, TRIM46, DPP6, CYB5R1, ATIC, ENPP4, GMPR2, SEZ6L, CPT1A, COMMD3, PSPC1, ERMN, PPP3CB, TPBG, TNC, LANCL1, QDPR, ARHGAP1, LRG1, OSBP, CAPN5, PADI2, DPYSL2, NECTIN1, SNU13, SCAMP4, MECP2, H2BC7, PHGDH, HNRNPUL2, RAB3C, MPP2, DLG4, LAMA5, CPNE7, DHX30, CCT6A, ALDH1A1, CHGB, KHSRP, TUBA3C, MATR3, LY6H, BAIAP2, HSPG2

Column: CTM2-15-e70449-s002.xlsx-Table_S16-Unnamed_77
Genes (336): PICALM, SNX4, ARPC4, SYNGR3, ACAT1, HNRNPU, GPD1, PDE2A, AARS1, HUWE1, CAMKK2, PPFIA2, RABGGTA, CHMP2A, IST1, C2CD5, ATP1B1, LRRC57, SLC12A2, STX16, SYT2, LIN7A, SYNPO, ACO1, OLA1, FTH1, PSD3, MYH9, GAPDH, CASKIN1, ATP1A3, SNRPD2, REEP1, SEPTIN4, PVALB, ARHGAP44, PLIN3, RCAN2, ITPKA, TPP2, GPRIN1, PDHX, PHB2, EPN1, LYPLAL1, PPFIA3, RECQL, SLC25A5, NRXN3, ATP5F1A, HP, TBCA, ADAM23, CADM1, KTN1, LRBA, CMC1, OGDHL, ATP6V0D1, AGK, HOPX, CRK, CNP, PRUNE2, SNCG, GABRB3, WDFY1, NUMBL, CRYM, ITGA2, PAK1, DDHD2, SCCPDH, PDXP, PHYHIPL, CSDE1, DLGAP3, NECTIN1, DYNC1H1, SCAI, ACADVL, BCAS3, CRACDL, PANK4, HSPA12A, STRIP1, CNTN2, PGD, SCN2A, NECAB2, KIF5B, PCDH1, DDX19A, PMP2, MBP, NEFL, MACROH2A2, CRELD1, CNKSR3, CARNS1, CIT, NCKAP1, EPB41L2, C2CD4C, NPTXR, RAB8A, CAMSAP3, ERMN, MAPRE1, DCXR, CDH13, HAPLN1, DPYSL4, RPL30, GDAP1L1, MRPL4, STRAP, CPNE5, NDUFV1, SNAPIN, IQSEC2, CAMK2D, LGI3, HSPE1, STX1A, ACAN, HSD17B4, EPB41L1, SYN1, ANK2, PC, GIT1, CHGB, MTMR12, HADHA, DARS1, SHANK3, CRTC1, ALDOC, PPM1A, UBA5, PGM1, PLEKHB1, CS, CTBP1, GRHPR, RRAS, HNRNPK, ENPP6, MAG, SORBS2, PPP1R1B, DPYSL3, STK39, IDH3B, TLN2, CMPK2, CAMK2A, ACLY, PTBP1, TCP1, MAP1S, KIAA1671, NCALD, NDUFA6, REPS2, NDUFV3, XPO7, DAG1, CPE, ANXA6, PEPD, CCDC43, NUCKS1, ALDH1L1, SGIP1, TOM1L2, STXBP1, DMXL2, FLOT2, HSPA4L, CRYL1, ATP1B2, ASAP1, RIMBP2, LINGO1, NMT1, ICAM5, DHRS11, ADGRL3, ASPNAT, MICAL3, CETN2, AKR1C2, KATNAL1, SURF4, HADHB, HPCA, SRSF1, NPTX1, NID2, MATR3, L1CAM, TNC, GLUL, DPP6, MGRN1, ACTR3B, MADD, SUGP2, FTO, MAP2K4, MPP1, PADI2, MAP1B, RTN1, ACO2, TPPP3, RPS8, SYN3, PCSK1N, RBP1, GABBR2, NAPG, HTT, FGF1, SERPINB6, ATP8A1, SEC23A, CA4, LDHA, PIP4K2A, PPP1R21, BRINP1, ZC2HC1A, SLC4A1, ANLN, HDGFL3, CAMKV, NEFH, CORO1A, GRIA2, APMAP, COTL1, GUCY1A1, GNA11, CRABP1, NDUFS6, EEF1B2, CPT1A, LSM7, SEPTIN2, LDHB, GNG4, VAMP2, DNAJC6, CRMP1, WDR7, ENAH, CAMK4, CD47, SYN2, ATP1A2, CSRP1, GSN, MAPK1, UQCRC1, RPS29, TUFM, FMN2, NEFM, PTPRN, AMPD3, PPP1R9B, KRAS, SRI, PLP1, SLC30A3, LY6H, MPDU1, PACSIN1, GUCY1A2, CRYAB, DSTN, FAM107A, ACYP2, OAT, HNRNPD, ROGDI, CYRIA, HSD17B11, PCLO, TF, GNAI3, LASP1, ENDOD1, FLOT1, SH3GL3, KLC4, TCEAL5, PRKAR2B, ECH1, HSPD1, SOD2, OGDH, HAPLN4, HAPLN2, NGEF, IDH3A, PRR36, RIMS1, F8A1, PHACTR1, DDX17, MEMO1, ARL1, RAPGEF2, SEPTIN5, VCAN, BSN, CALB2, GABARAPL1, CDH2, SIRT2, TFRC, UQCRC2, ACAA2, MOG, ISOC1, CBX5, CPNE8, PHF24, PFKM, LETM1, CKB, DENR

Column: CTM2-15-e70449-s002.xlsx-Table_S16-Unnamed_84
Genes (189): NEFH, OGA, PHB2, OGDH, GRK2, UQCRC2, ECHS1, FLOT1, SLC30A3, ARHGAP44, LAMA2, CRMP1, SEPTIN2, FTH1, FCSK, MATR3, MT-ND5, PRKACB, NEFL, MACROH2A2, SYN3, ACAA2, MACROH2A1, RLBP1, ETFB, AKR1C2, RRM2B, NGEF, CDH13, GGA1, SNAPIN, NCOA7, DDHD2, OSBPL6, MICAL3, DPYSL3, USP15, PC, MAPK1, WASHC5, DAG1, ETFA, PANX1, SPCS2, H2AZ2, GABBR2, CADM2, ACO2, ATP13A1, NCALD, TMX4, CRABP1, GNAS, STXBP1, CDK16, NDUFA7, DNAJB4, FLOT2, SNRPD2, PHYHIPL, SDR39U1, MGRN1, SARS1, MECP2, IGSF8, CDIP1, PLXNB2, RUVBL2, HAPLN1, RTN4IP1, UGGT1, OGDHL, HDGFL3, SYNJ1, SRSF1, NEFM, CCDC127, PCLO, NDUFA8, CSDE1, NDUFV3, PDIA3, TUFM, BRINP1, PHACTR1, SPOCK1, GNB5, STK39, CAMKV, MAP1S, BSN, SEMA4D, ACTN2, CA4, SHMT2, TMX1, PDHX, PTPRN, SRC, MPDU1, SOD2, PITPNA, NASP, TFAM, CDV3, ACYP2, CHGB, UQCRFS1, SPR, MPP2, NECTIN1, AMPD3, SEC62, KPNA1, PRKACA, RETREG3, PLPP3, SLC4A8, FN3KRP, PICALM, KHSRP, RPS29, FMN2, IQSEC2, MAP1B, ALAD, ACADVL, RIN1, FKBP2, ADAM10, SPART, HDAC2, PLIN4, CSPG5, LARS1, XRCC6, DDAH1, SHANK2, RPLP0, AARS1, ISCA1, IDH3A, CAMK2D, FAHD2A, NAPG, MTARC2, HSPD1, NDUFS1, GPRIN1, HAPLN4, ALDH5A1, NDUFS5, TRAPPC10, KIFBP, DGLUCY, ATP6V1H, FTL, EPHB6, IARS2, RANBP9, SERPINF1, CMAS, DLGAP3, ALDH4A1, HSPG2, PSIP1, AGK, RCN2, NADK2, ATP2B3, STRAP, CAMK4, PDHA1, ACAN, HNRNPD, PDXP, PRDX5, CDKL5, LGI1, HSPBP1, B3GAT3, GABRA3, STX1A, XRCC5, CAD, UQCRC1, HADHA, MPP1, KRT9

Column: CTM2-15-e70449-s002.xlsx-Table_S16-Unnamed_91
Genes (152): PIP4K2A, FUS, TMEM65, CRK, COMTD1, TAMM41, SNU13, NADK2, MPP2, PCDH1, NAA15, CAMK2A, ICAM5, TRPM1, PLCH1, BSN, VGF, NPTN, SLC44A1, TBCD, SAR1A, IQSEC2, GGA1, PPP1R14C, SLC4A1, ME2, PYCR3, KLC4, PSIP1, ADIRF, ABCF3, PLCL1, SCFD1, MAGED2, SHANK3, SCLY, LGALS3BP, KIAA0513, DCPS, SNAPIN, CCDC6, ARHGAP44, PICALM, ACADVL, ABCD2, MGRN1, HTT, WDR26, RRAS, MPI, CDH13, XRCC6, CRMP1, TRIM46, GPD2, MATR3, RPL32, ECI2, PSPH, PPFIA4, GUCY1A2, SLC4A8, RANBP9, PDE4D, SGSM1, VPS13C, PDK3, CPT1A, GATM, STXBP5, FEN1, BNIP3L, NAXD, THTPA, PIP4K2C, RIMS1, CNTNAP2, FAHD2A, MAP1B, PCLO, RASAL2, LGALS1, CAMK2D, SFXN1, PSMA5, ALDOC, LZTS3, PPM1B, ME1, AGO2, MIA3, LIN7C, OGDH, C1R, SNRPD2, RPL37A, GPC1, ITPR1, ATP5MK, PC, HNRNPD, HADHA, PMVK, TIMM9, SRSF1, TPPP3, EPB41L2, SEC63, HNRNPUL2, PHYHIPL, RFK, SEC14L2, ROGDI, FSD1, HMOX2, HNRNPK, MT-ND4, MAPK1, MMP24OS, HEBP2, ESYT1, CAB39, SLC12A2, SF3B3, CRYL1, ATG4B, CA4, ETFA, STXBP1, EFHD2, ALDH4A1, GABRA2, MRPS7, CMAS, CDC50A, YLPM1, TSN, CPNE9, EEA1, EPN1, FAM107A, UBA6, SYAP1, NUCLEOLIN, NGEF, ARHGAP32, USP9X, STK39, ATP13A1, PGRMC2, NPTXR, PDXP
